Paper: PMC9291933
Gene lists read by software from the paper's tables and supplementary files (Rummagene). Names were converted to human gene symbols, whatever the organism studied; row order is not kept.

Column: MED-42-576.nxml--Soluble_mediator
Caption: Tumor‐associated lymphangiogenesis depends on the presence of various soluble mediators (Table **1**)  Soluble mediators involved in tumor lymphangiogenesisACTIVIN AAMANGsEGFEPOFGF2HGFIGFIL6MDKOPNPDGFsS1PSLIT2TGFβAnti‐lymphangiogenicTNF‐αVEGF‐CVEGF‐DWNT1WNT5B
Genes (12): EGF EPO FGF2 HGF IGF1 IL6 MBTPS1 MDK SLIT2 SPP1 WNT1 WNT5B

Column: MED-42-576.nxml--Lymphangiogenesis_related_miRNA_target
Genes (7): ADAMTS1 KRAS NRP2 SIX1 SMARCA4 VASH1 ZIC2
